Paper: PMC12087453
Gene lists read by software from the paper's tables and supplementary files (Rummagene). Names were converted to human gene symbols, whatever the organism studied; row order is not kept.

Column: giaf039.nxml-Table_2-Gene
Genes (29): ADAM12 AGA CD69 CHORDC1 CIAO2A CRADD DENND3 DHRS4 EBF3 HDAC4 HMGN4 HOXC8 LHX6 LRCH3 MDGA1 MSL2 NXPH2 PLEC PRKAR1B PSMG1 RPL35A SAFB2 SLC12A7 SLC39A11 ST7 SYT11 TAF3 TBCD ZNF222

Column: giaf039_supplemental_files.docx-1-Gene
Genes (59): AFG2A AKT1 ANAPC11 ATP6V1A CCNA1 CDC25A CDK1 CDKN1C CDKN2C CHEK1 CHUK E2F3 E2F4 FCF1 FZD2 GADD45A GRB2 IMP4 INS IPO13 IPO9 LPIN2 MCM5 MCM6 MRPL10 MRPL30 MRPL34 MRPS12 MRPS9 NAT10 NOP10 NUP188 NUP210 NUP35 NUP93 NXF1 PIK3R3 POM121L2 RAN RHEB RHOA RNF152 RPL22 RPL23 RPS15 RPTOR RSL24D1 SAP18 SENP2 SMAD2 SOS2 SRRM1 WNT2B WNT3 WNT3A WNT5A WNT5B XPO1 XPO4

Column: giaf039_giga-d-24-00597_original_submission.pdf-4-Gene; giaf039_giga-d-24-00597_revision_1.pdf-5-Gene
Genes (8): DHRS4 HDAC4 HMGN4 LRCH3 PSMG1 RPL35A ST7 SYT11

Column: giaf039_giga-d-24-00597_original_submission.pdf-5-HOXC8; giaf039_giga-d-24-00597_revision_1.pdf-6-HOXC8
Genes (11): ADAM12 CD69 CHORDC1 CIAO2A CRADD DENND3 EBF3 MSL2 PLEC SAFB2 ZNF222

Column: giaf039_giga-d-24-00597_original_submission.pdf-6-AGA; giaf039_giga-d-24-00597_revision_1.pdf-7-AGA
Genes (8): EBF3 LHX6 MDGA1 NXPH2 PRKAR1B SLC39A11 TAF3 TBCD

Column: giaf039_giga-d-24-00597_original_submission.pdf-9-Gene; giaf039_giga-d-24-00597_revision_1.pdf-10-Gene
Genes (30): ADAM12 AGA CD69 CHORDC1 CIAO2A CRADD DENND3 DHRS4 EBF3 HDAC4 HMGN4 HOXC8 KRTAP24-1 LHX6 LRCH3 MDGA1 MSL2 NXPH2 PLEC PRKAR1B PSMG1 RPL35A SAFB2 SLC12A7 SLC39A11 ST7 SYT11 TAF3 TBCD ZNF222
